Paper: PMC10559288
Source: Rummagene, which extracts columns of genes from supplementary tables. Genes are given as human symbols even where the study used another organism, and not in the table's order.

Column: mmc2.docx-0-Indicator; mmc2.docx-0-Indicator_1; mmc2.docx-1-Indicator; mmc2.docx-1-Indicator_1; mmc2.docx-2-Indicator; and 95 more
Caption: Multimedia component 2
Genes (11): C4A, C12orf57, C5, C6, C3, PLAC8, C7, SUPT20H, BBS9, C2, C9
